Paper: PMC4658755
Source: Rummagene, which extracts columns of genes from supplementary tables. Genes are given as human symbols even where the study used another organism, and not in the table's order.

Column: 12864_2015_Article_2081.nxml--Cell_type_A
Caption: Applying Wellington-bootstrap to publically available DNase-seq data for CD8+ and CD**1**  A large proportion of differential footprints occurs in shared DHSsCD8CD14CD19CD56Spinal cordFibroblasts
Genes (5): CD14, CD4, CD8A, CD19, NCAM1
